Paper: PMC11920202
Gene lists read by software from the paper's tables and supplementary files (Rummagene). Names were converted to human gene symbols, whatever the organism studied; row order is not kept.

Column: 41598_2025_93650_MOESM1_ESM.xlsx-TableS5-Supplementary_Table_5_Correlation_between_BHMT_protein_expression_and_other_HCC_antigen_expression_clinical_data
Genes (6): HSPA1A, KRT7, BHMT, AFP, GPC3, KRT19
